Paper: PMC8099905
Gene lists read by software from the paper's tables and supplementary files (Rummagene). Names were converted to human gene symbols, whatever the organism studied; row order is not kept.

Column: 41598_2021_89030_MOESM4_ESM.txt--node1
Caption: numerous putative interactions between the 219 gene products (Supplementary Figure S1 and Supplementary Table **S2**)  Supplementary Table 2
Genes (82): RYR3 DAAM1 ZBTB16 ADAMTS17 PADI2 ADORA1 PFKL SIM2 COL23A1 FCGR3B INS ADCY2 CPPED1 NFE2 NRXN2 TMEM132D FGFR2 MYBPC3 LRTM2 SPSB4 KCNIP3 PRKAG2 CCL27 PDZD2 MUC21 DLGAP2 MALRD1 RPA2 NXN KCNJ5 GALNT17 PDE1C MYLK2 DMKN GLP1R CSMD1 ANKS1B RXRA IL6R PCSK2 LTBP2 CCL7 ARL15 KIF5C SPRR2G NRXN3 CYP2E1 MTCL1 TMEM132B STMN1 DLG2 NCF4 TLL2 PRRX1 CNTN6 ARID5A NTF3 GRID2 GCK TENM3 TLR9 PDE10A CIBAR2 CCL11 TSPOAP1 DUT SHANK2 SEMA6B OCA2 RPS6KA2 LRRC4B ADAMTS2 BPI PIK3CD KCNIP1 CES5A LRFN2 POLR2E GALNT9 TMPRSS6 NTRK2 CCKBR

Column: 41598_2021_89030_MOESM4_ESM.txt--node2
Caption: numerous putative interactions between the 219 gene products (Supplementary Figure S1 and Supplementary Table **S2**)  Supplementary Table 2
Genes (75): ADCY2 RPA2 RBP2 PHACTR1 AUTS2 LTBP2 KRTDAP ADAMTS2 GLP1R IRAK3 BACH2 ARID3B GNPTG SEC16B GABBR2 CEACAM7 PPFIA4 GALNT17 SPIRE2 NRXN2 TLR9 WDR33 UNKL TENM3 CAP2 ADORA1 PRRX1 FGFR2 RXRA ZBTB16 CACNA1C KCNK12 GLT1D1 CELF4 FGFR3 SLIT3 CCL27 NXN NTF3 DLG2 PRKAG2 LRFN2 PDZRN3 NTRK2 CSHL1 PADI2 HHAT DUT GCK MUC21 CTSG ARHGDIA GJA8 PLB1 SPTBN4 DLGAP2 POLR1A GRIK5 GRK7 COL1A1 INS PIK3CD GRID2 SPSB4 KSR2 PROK1 BPI ARK2C IL6R PCSK2 IGSF21 NRXN3 KCNIP3 NCF4 CCL11

Column: 41598_2021_89030_MOESM5_ESM.txt--Gene
Caption: in ADAMTS17, and three in COL23A1, NTRK2, PHACTR1, ANKS1B and APCDD1L-AS1 each (Supplementary Table **S3**)  Supplementary Table 3
Genes (194): CSMD1 TTLL1 SHANK2 ASZ1 IGSF21 COL23A1 KRTDAP KRTAP5-11 TRHDE TMEM79 MALRD1 TSPOAP1 CHST11 TCF7L1 TCP10L CES5A MUC21 MCTP1 TLR9 GRID2 PRSS37 IFTAP PCSK2 SEC16B PDZD2 MYLK2 TNFRSF19 MYT1L GALNT17 TSPAN10 CCL7 RFPL3 SLIT3 TNIK KCNIP1 CFAP100 RXRA OCA2 ADCY2 CACNA1C MOGAT2 SNX20 CD1A WDR33 PDE10A INS DAAM1 DAND5 CELF4 LGALS3BP CCKBR TMEM132B PIK3CD SPSB4 RPA2 COL1A1 PDZRN3 GLP1R ZNF599 TNFAIP8 ARL15 NIBAN1 PPFIA4 ADORA1 OAF CEACAM7 DEFB121 PEBP4 LTBP2 MYBPC3 CCDC87 ARID3B PDLIM7 NRXN3 SH3BP2 HHATL KCNJ5 CNTN6 ABTB3 DLEC1 UBASH3B KCNIP3 ASTL HHAT CCDC146 DUT ANKRD34C GCK NTF3 CTSG DLGAP2 CYP2E1 KIRREL3 CPPED1 NCF4 CAP2 CLRN1 PSMB11 LRTM2 PALM3 FGFR2 TBC1D24 SPTBN4 NFE2 NXN STMN1 SCOC UNKL HTRA3 NRG2 SPRR2G TENM3 FCRL4 CCL27 POLR1A POLR2E RIN2 DLG2 PRRX1 NRXN2 MTCL1 IL6R MRC2 AGAP1 GALNT9 SLC36A3 PDE1C ANKS1B ABAT LDLRAD4 HMCN2 GNPTG OXR1 CCL11 TRIM77 PFKL TLL2 RPS6KA2 EBF3 GLT1D1 NLRP5 PADI2 CPXM1 NTRK2 TMEM132D PEG3 TSNARE1 CRHBP LRFN2 SIM2 CYP4Z1 WWTR1 BPI AUTS2 NOTCH4 ZNF610 ANKRD24 MYO15B LIAS RBP2 IRAK3 TMPRSS6 DMKN PROK1 ARK2C FGFR3 SEMA6B ARHGDIA PLB1 SPIRE2 ARID5A FCGR3B RYR3 BACH2 FAM20C GRK7 ADAMTS17 KSR2 GABBR2 PHACTR1 KCNK12 KAZN KIF5C MTMR6 ADAMTS2 CIBAR2 GRIK5 PRKAG2 GJA8 DAB1 OLAH LRRC4B CSHL1 ZBTB16

Column: 41598_2021_89030_MOESM3_ESM.txt--UCSC_REFGENE_NAME
Caption: 219 genes. 169 CpG loci were not allocated to a distinct gene (Supplementary Table **S1**)  Supplementary Table 1
Genes (112): POLR1A ADCY2 GALNT9 MYT1L ANKRD34C GLT1D1 ARHGDIA CCDC146 CPXM1 TENM3 DLGAP2 PROK1 NXN PPFIA4 TCP10L IGSF21 CFAP100 DAB1 NLRP5 GLP1R TRIM77 KCNK12 TLR9 ARID5A TRHDE GRK7 ADAMTS2 MUC21 GALNT17 COL23A1 TMPRSS6 CCL27 BPI CCL11 GNPTG COL1A1 TCF7L1 ANKRD24 FCGR3B MYLK2 ABTB3 FAM20C KCNJ5 SCOC PALM3 PIK3CD TSPAN10 ANKS1B CTSG SPTBN4 MRC2 PDZD2 MTMR6 SEMA6B CSMD1 MYBPC3 CD1A ZNF599 GABBR2 TSNARE1 SPRR2G LRFN2 KRTAP5-11 LRRC4B MCTP1 SPIRE2 DEFB121 KRTDAP DAND5 CRHBP PEBP4 MTCL1 CCL7 GJA8 MYO15B FCRL4 MOGAT2 ARL15 TNFAIP8 CAP2 SEC16B MALRD1 TLL2 EBF3 SLIT3 KSR2 CIBAR2 LGALS3BP TMEM132D CYP2E1 GRID2 NTF3 OXR1 ADAMTS17 CCDC87 CYP4Z1 TMEM132B RPA2 SPSB4 CCKBR PDE1C POLR2E ASTL SIM2 PSMB11 UBASH3B NOTCH4 PADI2 UNKL NRXN3 LTBP2 OAF

Column: 41598_2021_Article_89030.nxml--Category
Genes (6): KRAS ROS1 CD274 EGFR RET ALK
